Source: Rummagene, which extracts columns of genes from supplementary tables. Genes are given as human symbols even where the study used another organism, and not in the table's order.

Genes (10): PRKCA SORBS1 FLOT1 PRKCZ IRS2 PIK3CA RHOQ PTPN1 INSR PIK3R2
Column: v1.xml-Table_1-Gene

Paper: PMC3062664
